Paper: PMC8770724
Source: Rummagene, which extracts columns of genes from supplementary tables. Genes are given as human symbols even where the study used another organism, and not in the table's order.

Column: 41598_2022_4881_MOESM2_ESM.xlsx-File_2_-_wk20_DEG_PPROM-HTERM-SYMBOL
Caption: At week **2**  Supplementary Information 2
Genes (66): ABHD2 AFF3 APOBEC3A ARL11 ARMCX6 BORCS8 BTG2 CAPN2 CCDC32 CD300LF CEACAM3 COX5B DDTL DOCK2 EPHB1 FOS GPR141 H2BC5 HNRNPA3 HSH2D IER2 IL1RN ITPRIP JAGN1 KATNIP KCTD21 KIF3A KRTCAP2 LIN7A LPAR5 LSM10 LUZP2 MAGI3 MAPKAPK3 MEA1 MED11 MIEN1 MOB3A MYL9 NAT8 NEDD9 NSUN2 ORAI3 PFDN5 PPIF RIPK3 RNASEK RPL31 S1PR4 SH2B2 SNN SQLE ST6GALNAC2 STARD3 TAGLN2 TCTA TMEM140 TNFSF14 TRIM56 TYROBP UBL5 UQCR11 USP47 VOPP1 VRK3 ZMYND8

Column: 41598_2022_4881_MOESM4_ESM.xlsx-genes-ensg
Caption: week 20 of gestation (FDR p = 0.021) (Supplementary Fig. S3, see Supplementary File **4**)  Supplementary Information 4
Genes (249): ABCA7 ADAM19 ADAM8 ADAP2 ADCY7 AGTRAP AMPD2 AP5B1 APAF1 APOBEC3A APOBEC3G ARHGAP25 ARHGAP9 ARID5A ARL11 ARSG ASF1B ATP2A3 B3GALT4 BEST1 BTN3A1 BTN3A2 C11orf21 C16orf54 C1orf162 C5AR2 CACNA2D4 CARD8 CASP10 CASS4 CBL CCRL2 CD180 CD300LF CD48 CD52 CEACAM1 CEACAM21 CEACAM3 CEACAM4 CEACAM6 CELF2 CHI3L1 CHST11 CHST15 CLEC7A CLIC3 CNR2 CORO7 CREB5 CSF2RB CSNK1A1L CTSC CTSW CYBA CYTH4 DBNL DDX60L DEDD2 DEF6 DENND3 DHRS9 DISC1 DNAH17 DOCK11 DOCK2 DOK3 DPEP2 DPYD ELANE ERN1 FADD FAM107B FAM53C FCER1G FES FGD2 FKBP15 FUT7 GAB2 GAB3 GBGT1 GCH1 GIMAP2 GK GLA GNG2 GNLY GPBAR1 GPR132 GPR141 GRAP GRAP2 H2AC13 H2BC11 H2BC18 H2BC4 H2BC5 HBZ HCAR2 HCAR3 HCLS1 HCST HLA-G HRG HS3ST3B1 HSH2D ICAM3 IGFLR1 IKZF1 IL1B IL1RN IL2RB INKA2 IRF1 IRF7 ITGAL ITGAX ITGB2 ITPRIP JAK3 KCNE3 KCNJ2 KLHL6 KLRD1 LAIR1 LAIR2 LAT LCP2 LIMD2 LIN7A LPCAT1 LRG1 LRRC25 LTB4R LY6G6F LY9 MICB MNDA MOB3A MTX1 NCR1 NDE1 NFKBID NHSL2 NINJ2 NKG7 NLRC5 NMUR1 NRBF2 NT5DC4 NTNG2 NUAK2 OAS2 OASL OSM P2RX1 P2RY8 PARVG PEAK3 PFKFB2 PIM2 PIP4K2A PLEKHM1 PLK3 PLXNC1 POU2F2 PPCDC PPM1F PPP1R3D PRDM1 PREX1 PRMT2IP PSMB9 PTAFR PTGER4 PTGS2 PTK2B PTPN7 PTPRE PYCARD QPCT RAB37 RAB43 RAC2 RBM47 RCSD1 REM2 RGL4 RHOF RIPK3 RPS6KA1 RUNX3 S1PR4 SAMSN1 SASH3 SECTM1 SEMA4D SEPTIN6 SH2B2 SH2D1B SIGLEC7 SIRPB1 SIRPB2 SLA SLAMF1 SLAMF7 SLC11A1 SLC12A9 SLC2A14 SLC2A6 SLC31A2 SLC43A2 SLC45A4 SLC51A SNAI3 SNX20 SOFU1 SP110 SP140 SPN SRPK1 ST3GAL2 ST6GALNAC2 STX11 TAGAP TBC1D10C TBKBP1 TFEB THEMIS2 TMEM140 TNFRSF1B TNFRSF4 TNFSF14 TPK1 TREML2 TRIM21 TRIM34 TSPAN2 TSPAN32 TYROBP UBXN11 UNC13D UNC93B1 USP15 XCL1 ZBP1 ZC3HAV1 ZNF552

Column: 41598_2022_4881_MOESM4_ESM.xlsx-genes-symbol
Caption: week 20 of gestation (FDR p = 0.021) (Supplementary Fig. S3, see Supplementary File **4**)  Supplementary Information 4
Genes (251): ABCA7 ADAM19 ADAM8 ADAP2 ADCY7 AGTRAP AMPD2 AP5B1 APAF1 APOBEC3A APOBEC3G ARHGAP25 ARHGAP9 ARID5A ARL11 ARSG ASF1B ATP2A3 B3GALT4 BEST1 BTN3A1 BTN3A2 C11orf21 C16orf54 C1orf162 C5AR2 CACNA2D4 CARD8 CASP10 CASS4 CBL CCRL2 CD180 CD300LF CD48 CD52 CEACAM1 CEACAM21 CEACAM3 CEACAM4 CEACAM6 CELF2 CHI3L1 CHST11 CHST15 CLEC7A CLIC3 CNR2 CORO7 CREB5 CSF2RB CSNK1A1L CTSC CTSW CYBA CYTH4 DBNL DDX60L DEDD2 DEF6 DENND3 DHRS9 DISC1 DNAH17 DOCK11 DOCK2 DOK3 DPEP2 DPYD ELANE ENO1 ERN1 FADD FAM107B FAM53C FCER1G FES FGD2 FKBP15 FUT7 GAB2 GAB3 GBGT1 GCH1 GIMAP2 GK GLA GNG2 GNLY GPBAR1 GPR132 GPR141 GRAP GRAP2 H2AC13 H2AC19 H2BC11 H2BC18 H2BC5 HBZ HCAR2 HCAR3 HCLS1 HCST HLA-G HRG HS3ST3B1 HSH2D ICAM3 IGFLR1 IKZF1 IL1B IL1RN IL2RB INKA2 IRF1 IRF7 ITGAL ITGAX ITGB2 ITPRIP JAK3 KCNE3 KCNJ2 KLHL6 KLRD1 LAIR1 LAIR2 LAT LCP2 LIMD2 LIN7A LPCAT1 LRG1 LRRC25 LTB4R LY6G6F LY9 METTL9 MICB MNDA MOB3A MTX1 NCR1 NDE1 NFKBID NHSL2 NINJ2 NKG7 NLRC5 NMUR1 NRBF2 NT5DC4 NTNG2 NUAK2 OAS2 OASL OSM P2RX1 P2RY8 PARVG PEAK3 PFKFB2 PIM2 PIP4K2A PLEKHM1 PLK3 PLXNC1 POU2F2 PPCDC PPM1F PPP1R3D PRDM1 PREX1 PRMT2IP PSMB9 PTAFR PTGER4 PTGS2 PTK2B PTPN7 PTPRE PYCARD QPCT RAB37 RAB43 RAC2 RBM47 RCSD1 REM2 RGL4 RHOF RIPK3 RPS6KA1 RUNX3 S1PR4 SAMSN1 SASH3 SECTM1 SEMA4D SEPTIN6 SH2B2 SH2D1B SIGLEC7 SIRPB1 SIRPB2 SLA SLAMF1 SLAMF7 SLC11A1 SLC12A9 SLC2A14 SLC2A6 SLC31A2 SLC43A2 SLC45A4 SLC51A SNAI3 SNX20 SOFU1 SP110 SP140 SPN SRPK1 ST3GAL2 ST6GALNAC2 STX11 TAGAP TBC1D10C TBKBP1 TFEB THEMIS2 TMEM140 TNFRSF1B TNFRSF4 TNFSF14 TPK1 TREML2 TRIM21 TRIM34 TSPAN2 TSPAN32 TYROBP UBXN11 UNC13D UNC93B1 USP15 XCL1 ZBP1 ZC3HAV1 ZNF552

Column: 41598_2022_4881_MOESM4_ESM.xlsx-genes-hgnc_symbol
Caption: week 20 of gestation (FDR p = 0.021) (Supplementary Fig. S3, see Supplementary File **4**)  Supplementary Information 4
Genes (250): ABCA7 ADAM19 ADAM8 ADAP2 ADCY7 AGTRAP AMPD2 AP5B1 APAF1 APOBEC3A APOBEC3G ARHGAP25 ARHGAP9 ARID5A ARL11 ARSG ASF1B ATP2A3 B3GALT4 BEST1 BTN3A1 BTN3A2 C11orf21 C16orf54 C1orf162 C5AR2 CACNA2D4 CARD8 CASP10 CASS4 CBL CCRL2 CD180 CD300LF CD48 CD52 CEACAM1 CEACAM21 CEACAM3 CEACAM4 CEACAM6 CELF2 CHI3L1 CHST11 CHST15 CLEC7A CLIC3 CNR2 CORO7 CREB5 CSF2RB CSNK1A1L CTSC CTSW CYBA CYTH4 DBNL DDX60L DEDD2 DEF6 DENND3 DHRS9 DISC1 DNAH17 DOCK11 DOCK2 DOK3 DPEP2 DPYD ELANE ENO1 ERN1 FADD FAM107B FAM53C FCER1G FES FGD2 FKBP15 FUT7 GAB2 GAB3 GBGT1 GCH1 GIMAP2 GK GLA GNG2 GNLY GPBAR1 GPR132 GPR141 GRAP GRAP2 H2AC13 H2AC19 H2BC11 H2BC18 H2BC5 HBZ HCAR2 HCAR3 HCLS1 HCST HLA-G HRG HS3ST3B1 HSH2D ICAM3 IGFLR1 IKZF1 IL1B IL1RN IL2RB INKA2 IRF1 IRF7 ITGAL ITGAX ITGB2 ITPRIP JAK3 KCNE3 KCNJ2 KLHL6 KLRD1 LAIR1 LAIR2 LAT LCP2 LIMD2 LIN7A LPCAT1 LRG1 LRRC25 LTB4R LY6G6F LY9 MICB MNDA MOB3A MTX1 NCR1 NDE1 NFKBID NHSL2 NINJ2 NKG7 NLRC5 NMUR1 NRBF2 NT5DC4 NTNG2 NUAK2 OAS2 OASL OSM P2RX1 P2RY8 PARVG PEAK3 PFKFB2 PIM2 PIP4K2A PLEKHM1 PLK3 PLXNC1 POU2F2 PPCDC PPM1F PPP1R3D PRDM1 PREX1 PRMT2IP PSMB9 PTAFR PTGER4 PTGS2 PTK2B PTPN7 PTPRE PYCARD QPCT RAB37 RAB43 RAC2 RBM47 RCSD1 REM2 RGL4 RHOF RIPK3 RPS6KA1 RUNX3 S1PR4 SAMSN1 SASH3 SECTM1 SEMA4D SEPTIN6 SH2B2 SH2D1B SIGLEC7 SIRPB1 SIRPB2 SLA SLAMF1 SLAMF7 SLC11A1 SLC12A9 SLC2A14 SLC2A6 SLC31A2 SLC43A2 SLC45A4 SLC51A SNAI3 SNX20 SOFU1 SP110 SP140 SPN SRPK1 ST3GAL2 ST6GALNAC2 STX11 TAGAP TBC1D10C TBKBP1 TFEB THEMIS2 TMEM140 TNFRSF1B TNFRSF4 TNFSF14 TPK1 TREML2 TRIM21 TRIM34 TSPAN2 TSPAN32 TYROBP UBXN11 UNC13D UNC93B1 USP15 XCL1 ZBP1 ZC3HAV1 ZNF552

Column: 41598_2022_Article_4881.nxml--Symbol
Caption: At week 20 of gestation, **1**  Top 21 differentially expressed genes detected from PPROM versus HTERM expression analysis at week 20 of gestationMIR142COX5BHNRNPA3P12HNRNPA3S1PR4IER2C15orf57TYROBPRNA5SP155USP47CIDECPSH2B2TCTABTG2BORCS8APOBEC3ATAGLN2P1CEACAM3IL1RNLOC100507006HIST2H2BD
Genes (14): APOBEC3A BORCS8 BTG2 CCDC32 CEACAM3 COX5B HNRNPA3 IER2 IL1RN S1PR4 SH2B2 TCTA TYROBP USP47
